Gene lists read by software from the paper's tables and supplementary files (Rummagene). Names were converted to human gene symbols, whatever the organism studied; row order is not kept.

Genes (5): ACTA2, COL6A1, COL6A3, FAP, OLFML2B
Column: 12935_2021_Article_2086.nxml--id
Caption: multivariate Cox regression analysis of this gene set. Finally, ACTA2, COL6A1, FAP, OLFML2B and COL6A**3**  The hazard model obtained by multivariate Cox regression analysis based on 17 co-expressed differential genes common to GSE42352 and Target databasesACTA2COL6A1FAPOLFML2BCOL6A3

Paper: PMC8285818
